Source: Rummagene, which extracts columns of genes from supplementary tables. Genes are given as human symbols even where the study used another organism, and not in the table's order.

Genes (2460): DNAJB1, PLAUR, APBA3, ZNG1A, PEA15, COA1, OSTF1, DDB2, ST13, PRELID1, CDV3, EPC1, ATP6V0D1, SUCLG1, EMD, SYMPK, MAP1LC3B, TAF15, RPL30, RPL10A, HMG20B, ARID4B, CLIP1, HLA-DQA1, VAMP5, ILKAP, SELENOH, EIF4A2, CDKN1B, CCDC12, ARRB2, YWHAZ, IL1B, TTYH2, NUCLEOLIN, DEGS1, COX7B, SDHC, ILF2, ATP5ME, UBA52, HSP90AA1, PRDX5, TENT5C, TTC9C, NABP1, TOMM7, NDUFA7, DBNDD2, ARPP19, CNPY3, TANK, PAF1, RPS4X, CCPG1, SSR3, ANXA2, SLC75A1, CCT3, RIPK2, DRAP1, DGUOK, ARHGDIB, ZBTB10, GABPB1, COMT, TAOK3, IL18BP, N4BP2L2, ENSA, RAB34, MARCKSL1, DERL1, LTB, SPG21, IL2RG, CREBL2, PDIA4, ITGA4, RAC2, BSG, NMI, UBB, CIITA, SMC5, SAT1, RBM17, COA4, NDUFA2, NPC2, AGGF1, ARIH1, ELOC, BCL2L14, SH3BGRL, DCK, ACTR1A, LUC7L3, NDUFS7, ARPC2, ASCC2, KIF2A, PREX1, GIT2, NR3C1, ZFP36, MYO5A, SECISBP2, THEMIS2, UQCRFS1, EEF2, TMEM14C, IL10RA, CAPN1, RAP1B, MIDN, TMUB1, CPSF3, FAM50A, CYTIP, CD44, ADPGK, ACADVL, PDCD1LG2, RABAC1, CHORDC1, PSMD4, PML, BRI3, NDUFAB1, DEDD, MTX1, BANF1, COMMD8, RNF167, RASGEF1B, CRIP1, UQCRQ, FLT3, UBE2B, MICOS10, COPZ1, GAK, UBC, HAX1, MOSPD2, SLC25A1, WBP11, GTF2I, PSME3, PTP4A2, SNRPD3, MTHFS, HMGB1, VDAC2, CPSF6, ICAM3, SLC44A1, PTBP3, PCBP2, MT-CO2, GSTO1, VPS13C, VSIR, TNFAIP8, ZYX, SRI, SHOC2, DNAJA1, EIF4G2, MOB1B, DESI2, FNBP4, SLC8A1, THYN1, MRPL28, SF3B1, MBNL1, NME2, TPT1, SRSF9, ZC3H7B, UQCR11, IFNGR2, ROCK1, COX17, SQOR, WIPF1, SAP18, COX5B, COX6A1, POLR2G, C19orf25, EIF4G1, EXOSC1, POLR2L, HYI, ATP5F1B, RNF10, GET3, VAC14, UBD, IPO7, PSMG2, CAND1, STAT1, MRPS33, C8orf76, ECH1, RPN2, BORCS5, EIF1B, LYN, RNPS1, MCRIP1, SERBP1, CCNI, RSF1, CKS2, ABCB10, LAMTOR1, EMP3, SUPT5H, RPL12, DYNLL1, LUC7L, HOOK3, TMEM160, CXCL10, CASP7, COX19, KXD1, LRIF1, RPL18, NDUFB9, EML4, PQBP1, MT-ND6, MKRN1, TBC1D10A, NDUFV2, NT5DC1, MZT2A, FAU, SRP9, NFKB1, PTPN2, THRAP3, OLA1, EIF4E, HSP90AB1, DAZAP1, PSAP, LIMS1, RPLP0, ATP5MK, ADD1, WASF2, RAB1B, UBA1, VDAC3, SDHD, RSBN1L, BTF3L4, SLC25A6, RPL26L1, RNF145, SSB, ANAPC11, EMC10, SENP6, KDELR2, TBCA, PEF1, ATP6V1G1, MARCKS, CAMTA1, NRP2, JAK1, ZNF800, FBL, RPL4, PSIP1, GADD45B, OTUB1, RAN, NDUFA10, SLC2A3, RDX, NINJ1, CSTB, RASSF5, LDLRAD4, NCCRP1, VPS4A, TCP1, IL13RA1, RSBN1, MRPL52, PHLDA1, ANKRD11, TPGS1, HLA-DQB1, NUP98, ASMTL, NUDT22, HLA-DQA2, RGS19, TYROBP, VPS29, MGRN1, RPS11, ZFAND5, HNRNPDL, PTMS, RAB5C, DCTN2, CAP1, RPL18A, ANTXR2, FAAP20, RAB5A, ITSN2, HSP90B1, N4BP1, NFAT5, STX17, DENND1B, NOP10, RPL19, SEC14L1, ARL6IP5, MRTFA, TSSC4, ERGIC3, STAT3, RAB9A, USP11, WDR45, DSE, CHD1, CD80, TSC22D2, GRAMD1A, AIMP2, CARD16, CEP57, DNAJB12, PDCL3, EMC8, NAA50, TMEM268, PPM1K, GLS, EIF6, MOB4, HPCAL1, PFN1, SUPT20H, TSTD1, CDC73, VAPA, PSMA6, MAP3K14, VPS51, HSPE1, GTF2A2, GNG5, PPT1, ANAPC16, LY75, HSD17B4, CXCL16, STK4, SRSF2, HIF1A, BASP1, PHKB, LRRC59, CYB5R3, FKBP8, ARHGAP31, UBE2V1, CCL22, BUD31, VASP, RPS21, CREM, CUEDC2, ABRACL, GNB2, H2AZ1, GRINA, DYNLT1, NUDT21, LAP3, ATP5IF1, CCDC88A, NAV1, RUFY1, SERPINF1, AHR, ATP5MC1, SET, RNF181, TNIP1, TOP1, SARAF, APEX1, JMJD6, CNBP, BNIP2, XRCC6, IFITM3, PRKAR1A, TRIM27, RFTN1, PARP14, PAPOLA, SMARCA2, RAB5B, CNIH1, UCP2, PTGES2, GBP1, IKZF1, ATP6V1B2, ADORA2A, OAZ1, UBA3, CAPZA2, PDLIM5, TXN2, PPP2R1A, PRMT1, SELENOW, PSMB6, HSDL2, PARK7, SFPQ, TXNDC17, PCNP, ATRX, NFKBID, PHYKPL, CST7, SYF2, ARHGDIA, RPL36A, CD47, PPP1CA, SLC66A3, SF3A1, SSNA1, YY1AP1, POLR2J, MT-CO1, EZR, SNX6, SNAP23, NCKAP1L, DOCK10, PTMA, ABHD12, DERL2, ARL8B, PTTG1IP, UXT, RHOB, C11orf98, MYH9, DDT, L3MBTL4, CALCRL, ABCF1, GOSR1, CAPG, TRAPPC1, TGOLN2, TNF, BHLHE40, RBM25, RBIS, MRPL20, KDSR, NANS, SRA1, RPS19BP1, ISY1, GPR157, DHX29, GID8, HOPX, CHD8, UVRAG, HSBP1, MYDGF, RBM47, ARPC1B, CAT, MED13, RPS29, RUNX3, CRTAP, SAMD9L, C12orf57, ERGIC2, BTG1, HSF1, UBA2, UBE2E3, TMBIM1, CEP15, U2SURP, IK, IMP3, RPL21, SUB1, CDIPT, PFDN2, STAT6, CYC1, RBBP6, TRAPPC3, HSPH1, AFTPH, SARNP, PTBP1, TNPO1, TMEM59, GPX1, SOD1, MALT1, CD40, CMC1, PAFAH1B1, UBXN4, ETFB, DAD1, PLIN3, CHMP4A, RPL23, TUFM, PKN2, TPRKB, CYRIB, TMED9, PRPF40A, METTL9, NECAP2, ANXA7, HMGN4, NMT1, MALSU1, JAK2, NEDD8, TMED4, UBXN1, NBPF26, LGALS1, CLNS1A, RPS24, BUB3, PSMD2, TMEM230, NDFIP1, ZC3H15, SLC6A6, CYTH1, ZFAND3, PSD3, NME3, CSNK1A1, CLIC1, DCAF6, PNN, WNK1, SYNPO, PDE4DIP, C19orf53, NUP54, MAP3K1, MAPRE1, MDH1, SERPINB9, BBLN, PDCD5, TBCB, TOB2, RSL1D1, DAPK1, BUD23, LMBR1L, PARP10, PLEKHJ1, SMG1, AKIRIN1, R3HDM4, BNIP3L, AUTS2, DNAJC7, COPS2, CKLF, UBE2D2, LRCH3, AKR1A1, SAFB, REST, HNRNPH1, IFITM2, DDX24, BCL3, HMOX1, SIRAL2, FDPS, HNRNPAB, COMMD2, MAFF, CTSC, PYM1, CYBRD1, PSME2, PCNA, CD274, JTB, HNRNPU, HNRNPUL1, NDUFB7, SCAMP2, GNAI2, UBE2D1, ATOX1, CST3, RAD23A, PFKL, SUPT6H, CCNG2, CD59, TRMT112, FKBP1A, PABPC1, SUMO2, DAP3, EIF2S2, PAK2, PLEKHG1, SNX9, COPS3, GPR137B, GTF2B, NDUFV1, NECTIN2, WBP2, KDM6B, C2orf76, USP48, BIRC3, SMS, ZC3HAV1, ARLN, LST1, FCHSD2, CDC123, GMFG, TMOD3, ZC3H12A, GRSF1, TRIM38, TBC1D22A, TET2, BAZ2B, SOCS2, PRRC2B, POLR1D, CCDC50, RPL10, PPP1R15A, PLSCR1, PSMA1, BCAP31, RPS26, NRBF2, NDE1, HINT1, LY96, EBI3, CLDND1, ARID5A, SLC38A10, CD46, ERP29, NDUFS4, SNN, SLC25A36, TNFRSF1B, PTGIR, HLA-DMB, EIF2S3, ATP5MF, BPTF, MT-ND1, ELOB, EIF3D, AGO2, H2AX, ACTR1B, COX8A, RPS13, BET1, ARL6IP1, NSD3, PNRC1, PLEK, MRPL34, TAF1D, MRPL51, PLAAT3, CHIC2, CCDC85B, ANKRD10, HSPA9, PSMB3, SNU13, GADD45GIP1, DMAC2L, KPNB1, CDK2AP2, DDX42, MRPS15, STK38, PPP3CC, PPCS, WASHC3, CSRNP1, RELB, FRG1, TSPAN15, SLC7A11, PITPNA, IDH3G, YWHAH, AURKAIP1, SZRD1, ENY2, ARL4C, TMEM179B, CCT2, IGBP1, OSBPL8, METTL5, TPM3, TIMM17B, CD200, RNASEH2C, SPINT2, HCK, TMED3, EIF3J, ARPC3, UBE2A, KLF4, RPL27A, ERICH1, MAGOH, IAH1, BZW1, TSC22D3, ST3GAL6, EIF3A, SUMF2, IRF1, MT-ATP8, TGIF1, VPS28, LMAN2, NDUFAF3, SRGN, ENOX1, ADAR, PSMA5, SFSWAP, STX7, TUBB4B, RPS3A, SSR1, UBE2G1, MCUR1, RPA2, PSMF1, TCF25, RAB11A, PPIG, SSR2, SRSF11, GPS1, SLC25A39, KIF5B, MAT2B, HERPUD1, LSM7, TNFAIP3, RAB4B, NICOL1, STRAP, RBBP7, PRMT2, CYB5R4, LAMP2, C1QBP, RABGGTB, SOCS3, KRAS, MLLT6, TMEM219, PTGER4, DCTD, PCBD1, SON, SF3B2, SBDS, ERAL1, EGR1, P4HB, BTAF1, LAPTM5, SPCS3, TWF2, CSK, AKAP9, LASP1, TMEM167A, MLF2, SRSF7, DYNC1H1, CCNK, PABPC4, AP2M1, TASOR, H2BC12, RPL28, SCAMP4, NDUFB11, ABHD14B, MRPL33, NDUFC2, CMAS, SPOP, MRPS21, MIS18BP1, JARID2, PPIB, HIKESHI, HMGCS1, MT-CO3, LITAF, CLTC, POLR2I, PMAIP1, SERTAD2, VDAC1, PPHLN1, SRSF6, NUP62, POLR1H, MRPS34, PKM, FKBP5, DDIT4, PLP2, GMPR2, IFI35, FBXO7, RBBP4, RTRAF, SNAPIN, ETV6, DUT, HNRNPK, EEF1A1, PARP1, USP53, ANAPC5, ZNF207, RMDN1, DAZAP2, RPL5, CSF2RB, MOB1A, CYBA, ATP2B1, CCNG1, PDCD10, APPL1, PSMC2, RNASEK, HPS1, UROD, RNF144B, NR4A3, STMP1, HLA-E, LAMTOR4, TBC1D8, RPS16, DNAJC8, TRNAU1AP, NSMCE2, DLD, RPL7A, GPBP1, CCNDBP1, SNRPB, OS9, PSMD11, SDCBP, SEC13, GAPDH, SLC3A2, SUPT4H1, TRA2B, SIAH2, SF3A2, CD3E, S100A11, BRD4, CCDC28A, EGLN2, MAP2K1, GLUD1, CTNNBL1, AP1M1, EEF1G, TYK2, RAB14, KPNA3, TMED5, CYRIA, GTF2E2, CIB1, TRABD, FBXL5, NONO, MESD, TIMM23, HLA-A, APH1B, TEX264, CBX6, CREB3, CDC26, BAX, KPNA4, SMCHD1, KYAT3, TMSB4X, GABARAPL2, MT-ND5, EIF1, ATP5PF, TSG101, RAB29, FAS, TVP23A, ZNF366, SRSF4, UBE2E2, RAD21, PSME1, SERP1, POGLUT1, SF3A3, PALM2AKAP2, ZC3H18, TP53I13, HDGF, GSN, NARF, ZNHIT3, STX4, TPR, IRF2BP2, AHNAK, LAMP1, RAC1, FLII, EDF1, GM2A, NFKBIA, CDK17, EED, M6PR, HSPA1A, UGCG, TMEM147, ANKRD44, AMD1, MT-CYB, MEF2A, RPS23, CNOT2, SPAG7, IL15, RPL26, ATXN1, SCO2, XRCC5, NDUFA6, CALHM6, ZNFX1, TMA7, CAPZA1, RPL8, SUMO3, PPM1G, SULF2, TMEM141, ACP1, LSP1, TMSB10, DCXR, RSRC2, SNRPA, RPS27L, PTDSS1, ZNF385A, MAP3K13, SEC31A, TAPBP, SAT2, ARF6, SLC9A9, MTHFD2, IFT20, NDUFB5, TUBB2A, SAP30BP, AAMP, CYBC1, HSPA5, MCOLN2, ALG2, GNA13, DIPK1A, IL7R, NENF, SNRNP70, MREG, DENND4A, SNX2, RIOK3, GPSM3, HLA-C, CD164, RPL7, MIEN1, TOX4, COXFA4L3, CHMP1B, TMEM14B, IRF7, UBE3A, STXBP2, ATP6V1E1, REL, SIRPA, SRRM1, PTPN1, ACTR3, BCL2L1, UBE2I, MRPS7, UBR4, AUP1, LTAP1, MYL12A, HMGB2, H1-10, SDF4, MRFAP1L1, ACAA1, RGCC, TM2D2, WARS1, ZFAND6, SYNCRIP, PRPF38B, TBC1D9B, DUSP5, MACF1, FYTTD1, ETF1, FERMT3, IFIH1, NR4A2, POP4, LSM2, POMP, ARL4A, ITM2B, ARF5, RNH1, RPL13, PIGC, RHOG, BCL2A1, EFHD2, JUN, SURF4, ADIPOR1, NBPF14, CISD2, S100B, IFRD1, EIF2AK2, NPTN, CD68, PFDN4, ARID4A, DCTN3, ACTN1, SLC16A3, PMPCB, TRA2A, PUF60, OSER1, GLA, HNRNPC, RNPEP, BIRC2, HNRNPA1, RBCK1, DNAJB4, WSB1, NDUFB10, SOCS1, API5, JUNB, LSM8, SF3B5, NPM1, FNDC3B, NAPA, TKT, SRRM2, FLOT1, IL32, BCL2L11, DENND5A, ZNF511, HAGH, RAP1A, ZNF148, GRHPR, PSMC5, SPAG9, INSIG1, RACK1, MRPL54, EPS15, NDUFS3, RPL37A, OCIAD1, GSTP1, SPI1, HERPUD2, UBE2L6, EIF3L, RTN3, FOS, CAMK1D, CLTA, PCBP1, CALM3, RAB11FIP1, CSF2RA, IFI30, NR4A1, RPL41, PNISR, CAPZB, GGNBP2, PRCP, CDC42SE2, MAP4, S100A10, SNRPB2, ENO3, ZFR, CMTM6, UQCRH, MED10, MTDH, LIMD2, NAP1L1, SNRPE, COPB1, SINHCAF, ZDHHC12, MIIP, PRDX1, DIABLO, PRCC, HSPD1, CCDC124, MAP2K3, PYURF, ATP5PD, LSM5, PPP6C, PGK1, CIAO2A, HADHA, DPP9, PPP1R18, RPS25, H2AZ2, SURF1, PHF3, PSMD10, SELENOS, ATP1B3, SP3, ATP5MJ, SMARCA5, RGS1, ELOVL5, YPEL5, HMSD, CTSS, STAMBP, LGALS9, HSPB1, EIF3H, URM1, PDIA3, EIF3G, CTSZ, HSD17B12, ATXN7, MED4, PPP1R10, CLN5, IQGAP1, RPS15A, KPNA2, FLOT2, SPCS1, PTK2B, DNTTIP2, PTPRC, POLD4, JUND, RABGAP1, CTSH, NOP56, PSMD7, FMNL1, TIMM17A, AP3S1, LRRFIP1, BZW2, FCER1G, TUBB6, ZNF33A, FRYL, GBP4, RPS28, TNFAIP2, OSTC, WDR33, AREG, CYCS, RPSA, EMC4, SKP1, ATP5F1C, CHMP5, C14orf119, USP9X, SECISBP2L, ACTR2, ARL2BP, MRPS6, TLN1, PSME3IP1, COX7A2, PFDN1, S100A4, PSMB2, GPX4, HMGA1, EDEM1, GOLGB1, MDH2, ARPC1A, HP1BP3, NHP2, CYB5A, AKAP13, CREBRF, IL6ST, RAP2B, MAT2A, MED13L, HNRNPM, INIP, DNAJB6, IFT25, IL18, GPR183, RBM4, SOD2, SCAF11, ACHE, SPECC1, RPL36, DRG1, MYL12B, SMCO4, NDUFS5, CNOT7, DRAM2, TRAM1, SEL1L3, NDUFB4, ENO1, GHITM, NKTR, ID2, TIAL1, TAB2, PLAGL1, MXD1, STK17B, HDLBP, DDRGK1, SRSF10, NSMCE1, PDCD6IP, RSU1, INTS3, NAA38, RAB7A, ACOT9, DHRS7, EIF5A, ITPA, MCM5, SUZ12, ARF1, ZNF24, IWS1, WDR83OS, MAP4K4, NCOA7, SMIM7, COX7A2L, PSMC4, CDC42, SH3GLB1, EIF3E, ITGB2, TAGLN2, PRELID3B, THOC7, NDUFA13, ADRM1, KDM6A, SEC11A, CACYBP, MORF4L1, ADAM8, ATXN2L, RNASET2, EIF1AX, GRB2, LGALS3, PRDX3, SMDT1, VMP1, TOMM5, DYNLRB1, IGFLR1, FXYD5, TRAFD1, POLR2K, MRPL45, LUC7L2, LYSMD2, GLYR1, DPP7, TMBIM6, SH3KBP1, CENPC, SLC25A5, PSMA4, IRF2, ATP5F1A, ARPC4, MKNK2, SMNDC1, NDUFS6, PLK2, DNAJC15, SMARCE1, MYO1C, FSCN1, TIMM10, SPSB3, POLR2A, DDX39A, ATF4, TMEM176A, RNF7, NDUFS8, SMAD2, FAM53C, NGRN, GLTP, PIN1, RGS10, HLA-F, CUL1, PAIP1, TPI1, CBX3, ZNF638, BCLAF1, VBP1, EOLA2, CD69, APC, HNRNPF, SLTM, EIF4E2, HLA-DRB5, LAMTOR3, HLA-DMA, ARIH2, RPL37, XBP1, ZNG1E, AHSA1, ZNF296, COX5A, RECQL, HLA-B, RPS9, TRIP10, RPS19, UBE2N, EEF1B2, COX4I1, HNRNPA0, TMEM208, TMX1, SNRPC, ACTG1, ZNF706, SEC62, GNB1, CD52, ALKBH7, RAB31, FIS1, TMEM134, TMEM150C, SPCS2, C9orf78, RSRP1, CSDE1, SLC25A25, MRPS18A, SHKBP1, DDX3Y, ZC3H11A, ST3GAL1, FOXN3, COX6C, ARHGAP10, ARF3, RPL27, PPDPF, RPS4Y1, AP2S1, ALDOA, PSMC3, TRIM44, CIAO2B, LACTB, TUBA1A, PSMB10, AP1S2, TMED10, NRDC, RNF213, DNAJC4, LGALS2, YME1L1, RBM5, NDUFA11, SH3BGRL3, COX16, CD55, TCERG1, SNX3, YY1, BLVRA, DEK, KRTCAP2, SF1, H2AJ, AFF4, DBNL, HLA-DRB1, MYADM, KDELR1, PLGRKT, ACIN1, CREG1, HSPA4, IDO1, TMED2, RNF149, AKR1B1, EWSR1, FNTA, TRAPPC4, GRN, MT-ATP6, SSU72, ZBTB38, PELI1, DSTN, MGAT2, RPL6, OARD1, UBE2D3, TMPO, GADD45A, TBC1D4, COPS5, MRPL11, CLIC2, CTNNB1, CLEC7A, PRDX6, DDAH2, MMD, FAM133B, RUFY3, MPDU1, RPL17, PDPK1, EIF3M, ZMYM2, SEC61G, CCSER2, MAN2B1, TALDO1, CHMP4B, DNAJB14, RPL35A, PRR13, PNRC2, PSMA7, ATF7IP, UBL5, PAIP2, VOPP1, TAP1, RPL39, EIF3F, LAMP3, TRAF1, SELENOT, RPS20, TAF12, SERF2, RPL13A, CD83, SPG11, GRK3, RBM42, MRPS23, METAP2, TMEM50A, VTI1B, HAPLN3, CD86, CD74, KLF6, MAPK8, MAP3K8, HLA-DPB1, MOB3A, DOCK8, TPGS2, ELF2, UQCRC1, IFI16, PTRHD1, MYLIP, RPL36AL, CHMP2A, MED29, ATP6V0C, PHF11, APOBEC3G, NOP58, CELF2, GUK1, CCT8, SYNGR2, PRKAR2A, SLC31A2, SWAP70, RPS5, TFCP2, ZFAND1, PRRC2C, FKBP2, PFKFB3, NEK6, NUCB1, FAM32A, TLE5, PIAS1, SDC4, AP1S1, ZCRB1, ZMIZ2, LUZP1, FNBP1, PPP2CA, MYO1G, MSN, TXNL1, FILIP1L, ACAP2, TOR3A, ELF1, RAB2A, NBN, TXNIP, DUSP1, RTN4, HCLS1, DNAJC3, LRPAP1, PEBP1, CCNL1, NAA10, NUDC, RABGAP1L, GRPEL1, RPS27A, CCT6A, LDHA, ATP5MC3, NMRK1, ARHGEF2, GSDMD, PAK1, REX1BD, CHD3, FDFT1, NELFE, RANBP2, SMARCB1, UQCR10, LRRFIP2, STX12, NDUFA12, TMEM165, RALY, TRAPPC6A, CHCHD3, KLHDC3, GYG1, PDE4B, DAP, ATP5MG, PPP3R1, C11orf58, HNRNPA3, GNA15, FOSB, NFE2L2, PAXX, SOX4, NKIRAS2, IP6K2, MMGT1, NDUFA3, PNPLA2, POLR2E, MRPS16, CYLD, NT5C, AIP, EIF3I, KLF10, GOLGA7, TRIM26, GSTK1, LAGE3, MVP, TIFA, FIBP, DUSP4, ICAM1, ANP32B, SFT2D1, TP53BP2, NRBP1, RPL22L1, ATP5F1D, TIMM8B, KYNU, ARL5B, MIA2, LCP2, DUSP22, HEXIM1, MIF, CAST, BRK1, OAT, HOOK2, PHIP, PHPT1, UFC1, PTGES3, CNN2, NET1, NFKB2, RBPJ, CHCHD5, FAM107B, NDUFC1, KDM2B, HMGN1, SMIM12, LCP1, PPA1, KGD4, ADAM19, AKNA, SEMA7A, TUBA1C, DYNC1LI1, RPL32, CLTB, ATP6AP2, PDAP1, SQLE, PPM1D, LDHB, RER1, NDUFB2, COTL1, P2RY8, COMMD6, FPGS, ACO2, RAB30, PPP1R2, RPLP1, TMEM123, RNF5, DDA1, LSM3, SGK3, DARS1, GCA, MRPL57, IMPDH2, ANXA5, TAF11, PABPN1, WIPI2, BTN2A2, CCAR1, PIM2, RNF115, RRP7A, CORO1B, SLC20A1, RPL24, NUB1, KMT2E, XPO1, CSNK1D, TGFB1, RAPGEF1, ATP5PB, HSD17B10, SSBP1, MAPK1IP1L, AIF1, AHCTF1, NACA, TIMM13, ATF3, ARPC5, FAM177A1, TRADD, TPM4, CMPK1, RBMX, MANBA, ZNF260, MZT1, TNFSF9, TNFSF13B, PSMB4, ZNHIT1, EIF4A1, ZFP36L1, CCM2, YBX1, IER2, AP2B1, RASSF2, SMIM14, UBE2K, SMARCC2, DDX17, ANXA6, IER3, RPL23A, SP100, ARL5A, MICAL1, NIPBL, AUH, RABEP1, BRD2, RPLP2, NR1H2, IL6R, ATP6V0E1, HLX, MACROH2A1, HIGD2A, HMGN2, BMAL2, CXCR4, NAMPT, RPL29, F11R, PCMT1, CNDP2, PLEKHB2, ARHGAP17, RNF13, SPG7, BAZ1A, GET4, TUBB, VAMP8, CGGBP1, MGAT1, TSPAN13, ARL2, CUX1, RGS2, GTF2H5, SYNPO2, TNFRSF1A, DDOST, REPIN1, MTPN, NIBAN1, ADAP2, C1orf162, TMEM176B, TIMP1, RBX1, CCT4, H3-3A, GFPT1, CSNK1G3, EDARADD, CXCL8, RPS15, UBE2E1, CWC15, HLA-DRA, LAD1, LSM1, CLK1, GBP2, CD99, PFDN5, WAC, SNX5, UBE2L3, TPRA1, CXCL9, SKIL, PPIF, NPEPPS, NDUFA1, GOLPH3, SART3, RPS18, MRPL13, ANXA1, YWHAQ, EIF4B, ABI1, CELF1, SCP2, SLBP, LPCAT1, CCDC28B, PDE7A, TMEM18, WDR1, BID, HLA-DPA1, ILK, NAA25, KHDRBS1, ZEB2, RHOF, CDC50A, SLC38A2, TMEM131, VIM, CHURC1, CAMLG, RPL3, ARL6IP6, STARD7, IFI6, MYO9A, PET100, RPS7, GLRX, DHPS, CFLAR, DCAF7, UQCC2, PWP1, TMEM258, RPS10, UBE2Q2, CNPPD1, CYSTM1, G3BP2, DUSP2, RPS3, MYO9B, VMA21, CTR9, ALDH2, EID1, RAMP1, PARP9, PITPNB, STX11, RPN1, RPL31, TMEM256, MTCH1, ATL3, BCL7C, DLGAP4, DPYSL2, SIL1, RHOC, FBXO11, RSRC1, CLINT1, OAZ2, ARF4, H3-3B, BCAS2, C6orf62, LMAN1, LYZ, DBI, FAM162A, RNF19A, CRLF2, GPR65, CCT5, DAAM1, SVBP, RAB1A, ITFG1, IFNGR1, BCKDK, TERF2IP, CDC37, IRF4, PSMA3, TOMM34, APMAP, ALCAM, HNRNPA2B1, KDM5A, MPC2, DDX46, UFD1, PLEKHO1, RHOH, ROMO1, NSA2, ARMCX3, PPIA, HIPK3, SF3B4, SRP14, IFT43, SF3B6, DUSP3, GK, ORMDL2, SND1, SMC3, TNPO3, PARL, ZHX2, NBDY, RPS17, CCL19, PPP1R15B, RALA, PSMA2, CORO1A, ATF5, GNAI3, RBM8A, SNRPD2, ST8SIA4, NEMF, ANXA11, TPP1, MMADHC, RANBP1, SPPL2A, ATXN10, FXR1, TADA3, RASGRP2, DNAJB9, MRFAP1, EIF4A3, NIFK, MED11, PPP4C, G3BP1, TACC1, ANKRD33B, EIF2A, LSM14A, SLAMF7, PSMB7, CCR7, ACOT13, SIVA1, S100A6, MRPL14, TAX1BP1, SUMO1, ATP11C, PSMC1, SNW1, WDFY4, DDX3X, CSNK2B, RBM3, ETV3, LSM4, CFP, EMC6, ATG3, HNRNPL, COPE, COXFA4, CD48, LAMTOR5, RAB13, SERINC1, DDX5, PPP1R21, EIF3K, DERA, PDCD6, CBX1, MRPL43, MT-ND4, RELT, PBRM1, ACTN4, ANKLE2, YEATS4, RPS12, ASH1L, NOP53, AASDHPPT, HDAC2, CLASRP, CHD2, MT-ND4L, COX6B1, BCL9L, PYCARD, SNRPG, RAB8A, TRIM69, MZT2B, VCP, CDC42SE1, CALM1, YTHDF2, PSMB1, LAPTM4A, TMEM50B, AKIRIN2, PSMD1, XRN2, NUFIP2, DDX21, TRIM22, RIC1, SNRNP40, BECN1, TOMM20, PCGF5, FOXP1, ATP5MC2, EVI2B, PPP1CB, MT-ND3, WASHC4, HMGN3, MPC1, RPS14, KMT2C, NDUFB1, MCL1, A1BG, PSMB5, NUCKS1, BTG2, PSMB8, HNRNPD, ITGB1, GLIPR2, RBMX2, VPS72, ERP44, SSR4, RRBP1, DNAJA2, HADHB, MYL6, YWHAB, TRIM13, SNX17, THAP2, TRIB1, SQSTM1, PTP4A1, RPL22, FLNA, MMP24OS, RBM39, HIVEP1, EIF4H, MICOS13, DDX6, ECE1, SMIM26, LYPLA1, TUBA1B, ATP6V0B, ATRAID, RPL15, UBE2R2, JMJD1C, THOC2, MT-ND2, KATNBL1, RASSF4, PHF5A, PHB1, UQCRC2, ACAP1, CTSB, ISCA2, ADAM12, PBDC1, MED28, ISG15, USP12, RHEB, C18orf32, RAB8B, BCL2L13, TES, CHTF8, GCC2, SLC41A2, APH1A, RSL24D1, PPP4R2, EHD4, ARL6IP4, NBEAL1, ZDHHC7, NUTF2, SPATS2L, RPL11, SH2B3, SCAND1, ATP6V1F, PHB2, PIK3R5, SLC52A2, IER5, SELENOK, LSM6, CD37, FTL, CANX, RELA, UQCRB, HSPA8, CTTNBP2NL, MEA1, CDKN1A, RUBCN, UBE2J1, ELAVL1, SNRPF, CLPTM1, SAMHD1, HSPA1B, TUBB2B, RPS27, SCNM1, BCAP29, BMP2K, GTF3A, RWDD1, COX7C, OST4, SRSF5, CHCHD10, AK3, ATP1A1, DHX36, HNRNPR, TTC3, ENTPD1, PLEKHG2, RPS2, RBM23, PPP1R12A, ZDHHC24, PRKRA, PA2G4, TNIP2, ZEB1, NASP, SLCO5A1, KDM2A, CHFR, PSMB9, PAM16, TRIR, NME6, RPS6, NFKBIB, ERH, HNRNPH3, ACTB, LAMTOR2, AZIN1, TFG, TSPAN33, LMBRD1, ELMO1, TNRC6B, TOMM22, NOL7, WTAP, SIRT6, CHD4, PGAM1, ARGLU1, ATP1B1, BST2, CD58, ANXA4, FBXW5, DCTN5, ZNF267, IDH2, RNF114, SNRPD1, SRSF3, APRT, TMEM39A, RPL14, PPP2R5E, STOML2, TM9SF2, NFKBIZ, RPL34, PRR14, CFL1, VPS35, ISCU, COX20, CIRBP, CD53, GNG7, MRPS12, CPNE1, TXN, LYST, TYMP, TIMM9, ARAP2, ARHGEF7, ETFA, B2M, MAP2K4, PIM3, ATP5F1E, ELOVL1, GINM1, GOLGA4, TAF7, CSRP1, MED15, USO1, MGLL, RPL35, EIF5, SBNO1, ESD, U2AF1, HCST, CHCHD2, SEC61B, LY6E, NAE1, IPO9, VPS26A, G0S2, ZNF331, ANKRD12, ILF3, PSMD8, ATAD2B, IRF3, COMMD1, RAB5IF, RTF2, UBAC1, KEAP1, PGLS, DDX18, RAB10, CLEC16A, C1D, KDM4C, RPL38, NDUFB3, HAUS4, FUS, SAMSN1, STMN1, PGD, IL4I1, UFM1, BTF3, LSM10, RPAIN, MGST3, CIMAP1B, UBN1, PNKD, NCOR1, MPHOSPH8, WAS, PDIA6, TNFRSF14, IST1, ZC3H7A, CHD6, RPS8, SERPINB1, NDUFB6, CEP170, MRPL18, COX14, GCSAM, IDS, CD63, CD4, CALR, SERTAD1, VEZT, ZNF581, CUTA, CERS6, COPS9, MINK1, SLC25A3, SRSF1, RAB11B, KRT10, AOC1, EPSTI1, RILPL2, NIT2, SMAP2, REEP5, GNAS, ZNF292, NUDT16L1, CAPNS1, OXA1L, TAMALIN, PRNP, STUB1, ERN1, RPAP3, CNOT10, LRP10, TCEA1, FUNDC2, ZFP36L2, N4BP2L1, MIER1, NUDT5, CEP350, TMEM101, CTNNA1, JPT1, MRPL41, DAPP1, LMNB1, TSPO, PSPC1, SNX11, YWHAE, KTN1, UBL7, CHLSN, GPR132
Column: 41467_2021_21043_MOESM8_ESM.xlsx-Supplementary_Data_5-Unnamed_1
Caption: regulons associated with transcription factors and signalling molecules in DC_C3_LAMP3 using ARACNe (Supplementary Data **5**)  Supplementary Data 5

Genes (22): MCM3, CCND1, MCM5, FOXM1, HMGB2, CCNB1, H2AZ1, ZWINT, MYBL2, TOP2A, FEN1, DEK, MCM4, TYMS, PCNA, MKI67, BUB1, PLK1, AURKA, E2F1, MCM6, MCM2
Column: 41467_2021_21043_MOESM6_ESM.xlsx-Supplementary_Data_3-Supplementary_Data_3_Signature_score_related_genes
Caption: T and NK cell populations. We grouped all 141,875 T and NK cells into **3**  Supplementary Data 3

Genes (6): NKG7, GZMB, GNLY, GZMA, PRF1, GZMM
Column: 41467_2021_21043_MOESM6_ESM.xlsx-Supplementary_Data_3-Unnamed_1
Caption: T and NK cell populations. We grouped all 141,875 T and NK cells into **3**  Supplementary Data 3

Genes (6): LAG3, LAYN, CTLA4, PDCD1, HAVCR2, TIGIT
Column: 41467_2021_21043_MOESM6_ESM.xlsx-Supplementary_Data_3-Unnamed_2
Caption: T and NK cell populations. We grouped all 141,875 T and NK cells into **3**  Supplementary Data 3

Genes (7): ENTPD1, TIGIT, EBI3, LAG3, CTLA4, LAYN, HAVCR2
Column: 41467_2021_21043_MOESM6_ESM.xlsx-Supplementary_Data_3-Unnamed_4
Caption: T and NK cell populations. We grouped all 141,875 T and NK cells into **3**  Supplementary Data 3

Paper: PMC7854640 (part 2 of 3)
